Paper: PMC3725836
Source: Rummagene, which extracts columns of genes from supplementary tables. Genes are given as human symbols even where the study used another organism, and not in the table's order.

Column: fonc-03-00188.nxml--Gene
Caption: suppress malignancy. A list of some of the target genes is shown in Table **1**  Tumor suppressor genes silenced by aberrant DNA methylation in lung cancerBHLHB4BLUCDKN2ACDH1CDH13CXCL14DAPK1DKK3DCL1HOXA genesMGMTMMP2RARßRASSF1AReprimoRUNX3SFRP1TCF1TIMP3WIF1
Genes (17): TIMP3, MGMT, ZMYND10, HNF1A, DKK3, WIF1, RASSF1, BHLHE23, MMP2, CDH13, DAPK1, CD302, CXCL14, CDKN2A, RUNX3, SFRP1, CDH1
